Gene lists read by software from the paper's tables and supplementary files (Rummagene). Names were converted to human gene symbols, whatever the organism studied; row order is not kept.

Genes (202): AACS ABCG1 ADAMTS1 AGAP1 AGAP4 AHNAK AJAP1 AK2 AKAP7 AKR1C3 ANKLE1 ANP32B ARHGEF5 ARL17A ARL4C ARVCF ASTN1 ASTN2 ASXL1 AUTS2 BAG2 BCHE C14orf132 C6orf141 CALCB CCDC157 CCDC74A CCPG1 CCZ1 CCZ1B CDH4 CDH9 CHMP4C CLIP2 CLIP3 CPS1 CRTC3 CSRP1 CTNND2 CYP2B6 DISP3 DNAJC15 DPYSL5 DSEL EFHD2 EFNA2 EFR3A EFR3B EML1 EOGT EPHB2 EPHB6 EVL F8A1 FAM43A FBN2 FEZ1 FEZF1 FGF13 FHL1 FIGNL2 FOXB1 FOXI3 FXYD6 FZD2 GABRP GAS1 GATD1 GCNT1 GDPD2 GGH GNAS GNAZ GPNMB GSTO2 GTF2H2 HCFC1 HMSD HNMT INHBE ITGB1 KIAA1217 KLKB1 KRT7 LEF1 LPL MAGEA2 MAGEA4 MANEAL MAP2 MAPK4 MFHAS1 MMP17 MSI1 MT1E MT1G MT1H MT1X MVB12B MX2 MYBPC2 MYH14 NAP1L5 NAV2 NCOR2 NEBL NECAB2 NEK9 NOMO1 NOMO2 NOVA2 NPFFR2 NPIPA1 NPIPA5 NPIPB3 NPIPB5 NPTX2 NRK NTS NUDT19 OTX2 OXSM PABPC4L PDE8A PHC2 PKIB PKNOX2 PLA2G4C PLEKHA6 PNMA6A POLR2J POLR2J3 POM121 POM121C PPIC PPP1R1A PRICKLE1 PTGR3 PTPRF PTPRZ1 RAMAC RASA4 RASEF RBFOX3 RET RGMA RGS2 RGS5 RNF24 RPAP1 RTN4R SALL3 SCAF4 SDC3 SDK1 SDK2 SEMA5B SEMA6D SERPINB4 SHISAL1 SIAH2 SLC27A1 SLC35G2 SLC66A2 SLC6A15 SNTG2 SPIN2A SPP1 SPR STK32B SYNGR3 SYT4 SYTL2 TCL1A TESC TFPI2 THOC3 TMEM106C TMEM62 TMSB4Y TNFRSF11A TRIM61 TRIOBP TSC22D3 TSPAN18 TXNIP TXNRD2 UBE2T UPK3BL1 VIPR2 VLDLR VPS37B WNK2 ZFP3 ZNF208 ZNF215 ZNF257 ZNF280D ZNF558 ZNF572 ZNF585B ZNF726
Column: mmc2.xlsx-AFF2_neuron_DEGs_GenesOnly-Unnamed_6

Genes (152): ABCA1 ABCG1 ACADSB ACOXL AHNAK AHSA1 AK5 ALKBH3 APOBEC3B ASTN1 ATF3 ATOSA ATP1A2 AURKC BIK BOC CACNB3 CADPS CALN1 CAMKK2 CAPN3 CDC42EP4 CDH9 CHAC1 CIDEB CLK3 CNKSR3 CNTNAP2 COMMD7 CRB2 CRIP1 CRTC3 CSRP1 CSTF3 CTSF CYP1B1 DCLRE1C DERL3 DHX32 DLL1 DPYSL5 DSP DUSP8 EMILIN2 EPHA4 EPHB2 EPOP ERC2 FBN2 FIGNL2 FKBP4 FLVCR2 FST GALNT3 GAS1 GCNT1 GGH GPHN HERC4 HMOX1 HS3ST3B1 HSPA1A HSPA1B HSPA8 ICAM1 IFI16 IGFBP3 ITGB8 JAKMIP2 KCNAB1 KHDC4 KLHL14 LCAT LEF1 LHX4 LMAN2L LPIN2 MANF MAPK4 MBNL3 MCC MCHR1 MSI1 MT1F MT1G MT1H MT1X MX2 NAALAD2 NR3C1 NRCAM NRK NRP2 NRXN1 PALLD PCDHA1 PER3 PHC2 PIK3CD PIWIL2 PKDCC PKNOX2 PLAC8L1 PPP1R1B PREX1 PRSS35 PRTG RAB3A RGS5 RHOBTB3 RHOH RHOU RIMS2 S1PR1 SCAF8 SDC4 SDF2L1 SEMA5B SESN2 SFRP1 SFT2D3 SLC15A3 SLC16A10 SLC29A2 SLC7A3 SLCO4A1 SPINK5 SPP1 SSTR2 ST6GALNAC3 STEAP1 STEAP1B STMN2 SYTL2 TLL2 TMEM106C TMSB4Y TNFRSF11A TNNT2 TRHDE TXNIP USP2 USP3 VAT1L VSNL1 WNT5A ZNF208 ZNF257 ZNF425 ZNF717 ZNF737 ZNF85
Column: mmc2.xlsx-AFF2_neuron_DEGs_GenesOnly-Unnamed_7

Genes (461): ABCA1 ABHD11 ACADSB ACOT1 ACOXL ADA ADCY6 ADCYAP1R1 ADGRA2 ADSS1 AFF2 AGAP4 AGO4 AHNAK AJAP1 AK2 AK5 AKNA ALKBH1 ALKBH3 AMOT AMT ANGPT1 ANO1 AOC2 APOBEC3B APOBEC3D APOBEC3F APOL2 ARHGAP45 ARHGEF25 ARSJ ASS1 ASTN1 ATF3 ATG3 ATP1A2 ATP5MC1 ATP8B3 B3GNT2 B3GNT7 B3GNT9 B4GALNT3 BOC BTG2 BTN3A1 C1QTNF6 C1orf226 CA11 CACNB3 CADM3 CALN1 CAMK2N1 CAPN2 CCBE1 CCDC17 CCM2L CCZ1 CCZ1B CD82 CDC42EP4 CDH1 CDH4 CDH9 CDX4 CELSR1 CFAP91 CFTR CHAC1 CHD3 CHD7 CHGA CLCN4 CLDN1 CLDN3 CLK1 CLK3 CLK4 CMKLR2 CNKSR3 CNTNAP1 CNTNAP2 COL4A5 COL4A6 CORO1A CPE CPXM1 CRB2 CRTC3 CRYAA CRYBB1 CRYGD CSF1 CSNK2A3 CSRP1 CSTF3 CTAG2 CTNNA2 CTNND2 CTRL CYB561D1 CYP1B1 DCLK1 DCLRE1C DDIT3 DDIT4 DENND2A DHX32 DIAPH2 DNAAF9 DNAJC15 DNM3 DPP10 DPPA2 DPYSL4 DPYSL5 DSP EBNA1BP2 ECHDC1 EDEM1 EEPD1 EFNA4 EFR3B EGLN2 EMILIN2 EPHA4 EPHB2 EPOP ERV3-1 ETS1 F8A1 FABP5 FAM156A FAM184A FAM24B FAS FBN2 FBP1 FBXO25 FEZ1 FEZF1 FIGNL2 FLVCR2 FN3K FOXO4 FRMD4A FSTL1 FTSJ3 FUT8 GABRG2 GALNT3 GAS1 GAS6 GAS7 GCNT1 GDPD2 GOLGA8A GPR153 GRIK2 GSTO2 GTF2H2 GTF2H2C_2 H2AC6 H2BC11 H3C4 H3C8 HCN4 HHIPL1 HIP1R HSPA8 HSPB8 ICAM1 IER3 IFI16 IFIT5 IFT140 IGDCC4 IGFBP3 IGFBPL1 IGSF3 IL18 IL4R ING1 INPP5D IQSEC2 IRS1 ITGB5 ITGB8 ITM2A ITPR2 ITPRIP JAKMIP2 KCNS1 KDM6B KHDC4 KLF11 KLHL14 KLHL4 KNDC1 KRT7 LAMP5 LCP1 LEF1 LGALS3BP LINGO2 LPIN2 LRRC3B LRRC4B LYNX1 MAGEA4 MAP3K12 MAP3K14 MAPK10 MAPK4 MARCKS MAT1A MCC MCHR1 MFAP3L MLXIPL MMP17 MMP9 MOB3C MOCOS MPV17L2 MPZ MRPL32 MRPS24 MRS2 MSC MSI1 MT1F MT1X MTCL1 MXRA7 MYH14 MYH2 NAT2 NBPF15 NDUFA7 NDUFB4 NDUFB7 NEK9 NFATC4 NFE2L3 NFKB2 NFKBID NGEF NIN NINL NIPA1 NOMO1 NOMO2 NOMO3 NOS1AP NPIPA1 NPIPA5 NPIPB5 NPIPB9 NPR1 NPTX2 NPY NRK NRN1L NRP2 NSD2 NTM NUDT19 NXPH2 OLFM1 OLFML2A OTX2 P3H2 PAAF1 PABPC3 PALLD PARD3B PARP12 PARP14 PBX2 PBXIP1 PCDH11X PCDHB13 PCDHGB4 PCDHGB7 PCED1A PDE4A PDE8A PHB1 PHC2 PHLDA1 PIK3CD PKDCC PKNOX2 PLA2G4C PLA2G6 PLCL2 PLEKHB1 PLIN2 PLPP2 PNMA3 PNMA6A PPP1R1A PPP1R1B PPP1R3C PPP1R9B PPP4R4 PREX1 PRKX PRPF40B PRR13 PRTG PRXL2A PXYLP1 RAB3A RAB3C RABL2A RASA4 RASGRF2 RBM46 RET RGS5 RHBDL3 RHOBTB3 RHOH RIIAD1 RIMKLB RIMS2 RIMS3 RND1 ROBO1 RSRP1 RUFY3 RYR2 SAMD14 SAPCD2 SCN5A SCUBE3 SDC4 SDK1 SDK2 SEMA5B SERPINB4 SESN2 SFRP1 SFT2D3 SGSM2 SHISA3 SHISA9 SIMC1 SIRPA SKIDA1 SLC13A4 SLC16A10 SLC16A12 SLC24A3 SLC25A19 SLC25A44 SLC35D2 SLC35E2B SLC39A11 SLC7A3 SLC8A2 SLCO4A1 SLFN13 SLTM SMAD7 SOAT1 SORCS1 SP8 SPATA18 SPIN2A SPIN2B SPP1 SRR SRRM3 SSBP2 SSTR2 ST3GAL6 STAC STK32B STMN2 STXBP6 SUFU SULT1C4 SULT4A1 SUSD2 SVIL SYT4 SYT7 SYTL2 TBL1Y TCHP TFPI2 TGFB1I1 TIPE1 TLE2 TLL2 TMEM106C TMEM45A TMSB4Y TNFAIP3 TNFAIP6 TNFRSF10B TNFRSF10C TP53INP1 TPCN1 TRAF5 TRHDE TRIB2 TRIM6 TRIM61 TSGA10IP TSPAN11 TSPAN15 TSPAN18 TSPOAP1 TSPYL5 TTC3 TTC39C TXNIP ULBP1 UPK3B USP2 USP3 USP53 VANGL1 VASH1 VAT1L VENTX VGF VPS16 VSNL1 WASF3 WDTC1 WFIKKN1 WIF1 WIPF1 WIPF3 XKR5 ZBTB10 ZKSCAN1 ZKSCAN7 ZNF117 ZNF132 ZNF174 ZNF185 ZNF385A ZNF506 ZNF516 ZNF518B ZNF521 ZNF585B ZNF611 ZNF649 ZNF658 ZNF726 ZNF736 ZNF860 ZSWIM6 ZSWIM9
Column: mmc2.xlsx-AFF2_neuron_DEGs_GenesOnly-Unnamed_8

Genes (80): ABCA1 ACADSB AHNAK AK5 ANOS1 ATOSA C1S CDH9 CRB2 CSRP1 CSTF3 CTSF CYP1B1 DCLK1 DDX25 DPYSL5 EPHA4 EPHB2 FIGNL2 FST GAS1 GAS7 GCNT1 HMOX1 HS3ST3B1 HSPA1A HSPA8 ITGB8 JAKMIP2 KHDC4 KLHL14 LEF1 LRAT MDGA2 MT1F MT1G MT1H MT1X MT2A NAALAD2 NSMCE1 PGPEP1 PHC2 PIK3CD PIWIL2 PKDCC PPP1R1B PPP1R3B PREX1 QNG1 RAB40B RAD51C RASA4 RHBDL3 RIGI RIMS2 RTP1 S1PR1 SAPCD2 SCGB3A2 SELENOP SESN2 SHISA3 SLC16A10 SP140L SPINK5 SPP1 SSTR2 SYNE4 TBC1D15 TMSB4Y TP53INP1 ZNF257 ZNF283 ZNF43 ZNF483 ZNF578 ZNF667 ZNF829 ZNF850
Column: mmc2.xlsx-AFF2_neuron_DEGs_GenesOnly-Unnamed_9

Genes (52): ARHGAP18 CALCB CHD8 CPNE8 CSAG3 CSRP1 CTSF FAM50B GADL1 GNGT1 HTR3B ISLR2 MAGEA3 MAGEA4 MAGEA6 MAGEE2 MME NAP1L5 NKAPL NME8 PCDHA13 PCDHA6 PCDHB11 PCDHGA3 PCDHGA6 PCDHGA7 PCDHGB4 PHOX2A PHOX2B PITX2 PRLHR PROX2 RPS17 RUBCNL SERTM1 SLC30A8 SLC5A12 SLCO1A2 SLCO6A1 SP140L SST SV2C SYNDIG1L TG TMEM255B XCL1 ZNF208 ZNF506 ZNF560 ZNF585B ZNF676 ZNF728
Column: mmc4.xlsx-AFF2_neuron_DEGs_GenesOnly-Unnamed_1
Caption: For this, we used a proprietary list of 736 genes (highlighted in blue in **Table S7**)  Table S7. Lists of Differentially Expressed Gene Symbols in the Different Knockout Neuron Lines, According to the Significance Thresholds Described in Table S6, Related to Figure 4

Genes (62): AFF2 AGBL4 AGMO AK2 ALPK2 C5orf63 CATSPERT CAVIN1 CFHR3 COL14A1 COL1A2 COMT DNAJC15 EPAS1 ETS1 FAM50B GSTO1 H4C2 HTR3B IGFBP3 ISLR2 MAGEA3 MAGEA4 MAGEA6 MEP1B MGAT4B NEK9 NME8 NTS OR6K3 PCDHA5 PCDHA6 PCDHGA1 PCDHGA10 PCDHGA6 PHOX2B PIEZO2 POSTN POU4F2 REG1A RPS17 S100A11 SLC5A12 SLCO1A2 SLITRK2 SOX15 SP140L SST TAC1 TAGLN TCERG1L TRIM61 TXNRD2 WDR72 XCL1 ZNF208 ZNF558 ZNF572 ZNF662 ZNF676 ZNF728 ZNF736
Column: mmc4.xlsx-AFF2_neuron_DEGs_GenesOnly-Unnamed_2

Genes (49): BNC1 C5orf58 COL1A2 COL4A6 CSAG3 DMRT3 EGFLAM EMX1 EMX2 ENPEP GNGT1 HTR3B IGF1 LOX MAGEA3 MAGEA4 MAGEA6 MAGEE2 MME NEK9 NEUROD2 NEUROD6 NME8 PCDHA6 PHOX2A PHOX2B PITX2 POSTN POTEI PRLHR PROX2 RASGRP1 REG1A SLC5A12 SLC6A2 SLCO1A2 SP140L SYNDIG1L TG TMEM233 TMEM255B TRIM61 XCL1 ZNF208 ZNF506 ZNF558 ZNF605 ZNF676 ZNF728
Column: mmc4.xlsx-AFF2_neuron_DEGs_GenesOnly-Unnamed_3

Genes (60): ARHGAP18 ASIC4 BCL2A1 C5orf63 CALCB CPNE8 CSRP1 CTSF DSCAM EML2 EVX1 FBN2 GADL1 GALNT6 GJA1 GLRA1 GPR139 HDX HTR3A HTR3B LRRC3B MAGEA3 MAGEA4 MAGEA6 MAGEE2 MSX2 MUC19 NAP1L5 NKAPL NSMCE1 OR6K3 PCDHB11 PCDHGA3 PCDHGA6 PCDHGB4 PHOX2A PHOX2B PIEZO2 PIWIL2 POSTN PRTG RFX8 RHOH S100A6 SLC30A8 SLC44A5 SORCS1 SPOCK2 SV2C SYNDIG1L TBXT TG TMEM233 TMEM255B WNT1 WNT3A ZFP3 ZNF558 ZNF560 ZNF676
Column: mmc4.xlsx-AFF2_neuron_DEGs_GenesOnly-Unnamed_4

Genes (72): ADCYAP1 ARHGAP18 BCL2A1 BCL2L1 BNC1 C7 CALCB CCN2 CPNE8 CRLF1 CSAG3 EGFLAM ETV3L FBN2 FGF1 GADL1 GALNT6 GPC5 HAPLN1 HM13 HTR3A HTR3B ISLR2 LRRC3B LSR MAGEA6 MAGEE2 MYL1 NAA11 NAP1L5 NKAPL PCDHB11 PCDHGA10 PCDHGA3 PCDHGA7 PCDHGB1 PCDHGB4 PDRG1 PHOX2A PHOX2B PKP1 POTEE PRLHR PROX2 RASSF6 RPS17 RPS4Y1 RUBCNL SLC30A8 SLC6A2 SLIT3 SST STUM SV2C SYNDIG1L SYT11 TBX20 TG THBS1 TLL1 TM9SF4 TMEM233 TMEM255B TNFRSF10D ZFP3 ZNF280D ZNF506 ZNF558 ZNF560 ZNF585B ZNF676 ZNF728
Column: mmc4.xlsx-AFF2_neuron_DEGs_GenesOnly-Unnamed_5

Genes (80): ABCA13 ARHGAP18 ARHGAP36 ASTN2 CALCB CFHR3 CPNE8 CRHR2 CSAG3 CYP26A1 CYP2S1 DMRT3 DMRTA2 ELFN2 EMX1 EMX2 ENPEP ENTPD3 FAM50B FUT1 GALNT6 GLRA1 GPR139 GRK1 GSTO1 GSTO2 HTR3A HTR3B ID1 KLK6 LRRC38 LSR MAGEA4 MAGEE2 MINDY3 MSX2 MUC3A MX2 NECAB2 NGB NR1I3 OR6K3 PCDHA13 PCDHA6 PCDHGA3 PHOX2A PHOX2B PIEZO2 PKP1 POSTN POTEE POTEI PROX2 RAMAC REG1A RPS17 RUNX2 SLC5A12 SP140L SPINT1 SV2C SYNDIG1L TBX20 TBXT TG TMEM233 TMEM255B TMEM54 TRIM61 TRPV2 WNT3A XCL1 ZFP3 ZNF208 ZNF257 ZNF558 ZNF560 ZNF578 ZNF676 ZNF726
Column: mmc4.xlsx-AFF2_neuron_DEGs_GenesOnly-Unnamed_6

Genes (43): ARHGAP18 CPNE8 CSRP1 CTSF GALNT6 GNGT1 HTR3A HTR3B LRRC3B MAGEA3 MAGEA4 MAGEA6 MAGEE2 NAP1L5 NKAPL NME8 PCDHA6 PCDHB11 PDRG1 PHOX2A PHOX2B PITX2 POSTN PRLHR PROX2 SLC30A8 SULT1E1 SYNDIG1L TBX20 TCEAL6 TG TM9SF4 TMEM233 TMEM255B ZFP3 ZNF208 ZNF257 ZNF558 ZNF560 ZNF676 ZNF717 ZNF728 ZNF737
Column: mmc4.xlsx-AFF2_neuron_DEGs_GenesOnly-Unnamed_7

Genes (562): AASS ABCA13 ABCC9 ACAP2 ACHE ACTA2 ACTL6B ADCYAP1 ADCYAP1R1 ADGRG6 AFF1 AHNAK AJUBA AK2 ALKAL2 ALPL AMER3 ANGPT1 ANKRD30B ANP32E ANXA1 ANXA5 APLP1 AR ARHGAP18 ARHGAP20 ARHGAP36 ARHGDIG ARL4A ARL4C ASCC3 ASIC4 ASPHD1 ASPN ATAD2 ATAD5 ATP13A2 ATP1A3 B3GLCT BARHL1 BASP1 BATF3 BEND4 BRCA2 BRSK1 C2CD4C CACNG2 CACNG3 CACNG8 CADM3 CALB2 CALD1 CALU CAMK2B CAMSAP3 CAVIN1 CBLN4 CCDC18 CCDC184 CCDC69 CCDC80 CCN1 CCN2 CCNG1 CD6 CDC20B CDC42EP5 CDC6 CDCA4 CDH22 CDHR1 CDK6 CELF5 CEMIP2 CENPE CENPU CEP152 CEP170B CHAT CHD1 CHD5 CHEK1 CHGA CHL1 CHMP4C CHRNA4 CIMIP2A CIP2A CKS1B CLSPN CLSTN3 CMKLR1 CMTM6 CMTM7 CNN2 COBLL1 COL11A1 COL12A1 COL14A1 COL1A2 COL24A1 COL2A1 COL3A1 COL4A1 COL4A6 COL5A2 COL8A1 COLEC12 COMT CPEB1 CPED1 CPNE8 CPS1 CPVL CREB3L2 CRISPLD1 CRYM CSAG3 CTAG2 CTDSP2 CTF1 CTIF CTNNAL1 CYP26A1 DAB2 DBF4 DDIT4L DEK DHFR DISP2 DKK3 DMTN DNA2 DNAJC15 DOCK8 DPPA4 DPY19L1 DPYSL2 DRAM1 DSCAM DSCC1 ECT2 EEF1A2 EFNB2 EGR2 EGR3 EMP1 ENPEP ENTPD3 EPHA2 EPHA8 ERBB4 ERBIN ETS1 ETV3L EVA1C EVI5L FAM111B FAM131B FAM221B FAM241B FAP FAT1 FBN2 FBXO44 FER1L6 FGF1 FHOD1 FIBIN FKBP10 FLI1 FLNA FLVCR2 FN1 FOSL1 FOXC1 FREM2 FRRS1 FST FSTL1 GABRG3 GADL1 GAL GALNT6 GAP43 GASK1B GCK GDF15 GEN1 GINS1 GINS2 GJA1 GLDN GLRA1 GLRA2 GMNN GNG11 GNG3 GNGT1 GOLGA7B GPC2 GPC3 GPC5 GPX3 GPX8 GRAMD2B GRHL3 GRIN2A GRIN2D GRIN3A GRM8 GSTO2 GULP1 H2BC9 HAT1 HAUS6 HECW1 HELLS HES1 HGF HLA-B HMGN3 HMMR HS6ST3 HSPG2 HTR3A HTR3B IAPP ID1 IFI16 IFITM1 IFITM2 IFITM3 IGF2BP1 IGFBP5 IL13RA1 INSM2 IPO5 IQGAP1 IRF5 IRS2 ITGA2 ITGA5 ITM2A JAM2 KCNA6 KCNAB1 KCNC3 KCNH2 KCNQ3 KDELR3 KIAA1217 KIF1A KIF20B KIFC2 KNL1 KNTC1 KRTAP5-2 L1CAM LAMC1 LBR LDLRAP1 LEF1 LGALS3BP LHFPL4 LMTK3 LOX LOXL2 LPL LRIG3 LRRC3B LRRN1 LSR LUM MAD2L1 MAGEA3 MAGEA4 MAGEA6 MAGEE2 MAGEL2 MAGT1 MAP3K10 MAP3K20 MAPK8IP2 MAPT MAST1 MAT2B MCM3 MCM4 MCM6 MCM8 MDM2 MECOM MIS18BP1 MME MMP24 MMRN1 MOB1B MOV10 MPZL2 MSX1 MSX2 MVD MXRA5 MYL9 MYLK MYOF MYT1L NAP1L1 NAT2 NBPF9 NCAPG NECTIN3 NEDD9 NEK9 NEMP1 NFATC3 NFIX NGB NGF NIBAN1 NID2 NIN NIPA1 NKX3-2 NKX6-2 NME8 NOS1 NPM1 NPTX1 NPTXR NTM NTS NUAK2 NXPH4 NYAP1 OAF OCSTAMP OLFM2 OPRL1 OPRM1 OR6K3 ORC1 ORC6 P3H2 PAICS PALM PAX2 PCDHA6 PCDHGB4 PCGF5 PCNA PCSK1 PCSK1N PCSK9 PDE5A PDGFRA PDX1 PEAR1 PHF10 PHF6 PHLDB2 PHOX2A PHOX2B PI15 PIP5K1B PITX2 PKHD1L1 PKN2 PLAG1 PLAGL1 PLEKHA4 PLEKHG1 PLPPR2 PLPPR3 PLSCR1 PLXDC2 PMAIP1 PMP22 PNMA3 PNPLA6 PODXL POLE2 PON2 POSTN POTEE POU3F4 POU4F2 PPFIA3 PPP1R3F PRDM1 PRDM8 PRDX6 PREX2 PRKDC PRLHR PROX2 PRRX1 PRSS23 PRSS35 PRTG PSAT1 PTBP1 PTCHD4 PTN PTPN13 PTPN14 PTPRK PTPRN PTPRO PTPRT RASSF6 RBBP8 RBFOX3 RBPMS2 RCAN3 REG1A REST RFC3 RIF1 RNF43 ROCK1 ROR1 RPL39L RPRM RPS27L RSPO1 RUNDC3A RUNX2 RUSC2 RYK S1PR3 SALL4 SAMD11 SAMD14 SCAF11 SCPEP1 SDC2 SEMA3A SERPINH1 SERTM1 SEZ6L SEZ6L2 SFRP4 SFXN2 SHC2 SHROOM3 SIM1 SINHCAF SIX2 SKP2 SLC10A4 SLC1A5 SLC22A17 SLC30A8 SLC5A12 SLC6A2 SLC7A11 SLCO1A2 SLFN12 SMPD3 SNCA SOST SP140L SPARC SPARCL1 SPHK1 SPRYD3 SPTBN2 SRSF2 STIL STK3 STMN4 STX1A STYK1 SULT1E1 SV2C SYN1 SYNDIG1L SYNE2 SYNGR1 SYNGR3 SYP SYPL2 SYT5 TAC1 TAGLN TAGLN3 TANC1 TBX15 TBX20 TBXT TEAD1 TFPI2 TG TGFBR2 TGFBR3 THBS1 THEMIS TICAM1 TLCD3B TLL1 TLX3 TMEM132C TMEM151A TMEM233 TMEM255B TMEM47 TNFAIP8 TNFRSF10B TNFRSF10D TNN TNR TPBG TRABD2B TRIM22 TRIM48 TRIM61 TRPV3 TSGA10IP TSPAN6 TTC9B TTF2 TTN TUBB2A TUBB3 TUBB4A TXNRD2 UACA UGT2A1 ULBP1 UNC13C USP1 UTRN UTS2 VAT1 VAT1L VCAN VGF VGLL3 WDHD1 WEE1 WLS WNT1 WNT3A WNT8B WWC2 XCL1 YBX3 ZACN ZIC1 ZIC2 ZIC4 ZIC5 ZNF506 ZNF560 ZNF676 ZNF69 ZNF728 ZNF736 ZNF90 ZWINT
Column: mmc4.xlsx-AFF2_neuron_DEGs_GenesOnly-Unnamed_8

Genes (27): ATP1B4 BCL2A1 CDC20B COL1A2 CSRP1 CTSF H1-3 HTR3A HTR3B ITM2A MAGEE2 NAP1L5 NKAPL PCDHGA3 PHOX2A PHOX2B QNG1 RASSF6 RPS17 SLC6A2 TBX15 TBX20 WNT3A ZNF257 ZNF283 ZNF662 ZNF676
Column: mmc4.xlsx-AFF2_neuron_DEGs_GenesOnly-Unnamed_9

Genes (736): ABAT ACACA ACHE ACSL4 ADA ADCY3 ADK ADNP ADORA2A ADRB2 ADSL AFF2 AFF4 AGAP1 AGAP2 AGBL4 AGMO AGTR2 AHI1 AIFM3 AKAP9 ALDH5A1 ALDH7A1 ALG6 ALOX5AP AMT ANK2 ANK3 ANKRD11 ANKS1B ANOS1 ANXA1 AP1S2 AP4B1 AP4E1 AP4M1 AP4S1 APBA2 APC APH1A AR ARFGEF2 ARHGAP15 ARHGAP24 ARHGEF38 ARHGEF6 ARHGEF9 ARID1A ARID1B ARL6 ARNT2 ARX ASH1L ASMT ASPM ASS1 ASTN2 ASXL3 ATP10A ATP2B2 ATP2B4 ATP6AP2 ATRX AUTS2 AVPR1A AXL BAIAP2 BBIP1 BBS1 BBS10 BBS12 BBS2 BBS4 BBS5 BBS7 BBS9 BCKDK BCL11A BCL2 BCOR BDNF BICDL1 BIRC6 BLTP2 BRAF BRAT1 BRWD1 BRWD3 BTAF1 BTD C12orf57 C4B CA6 CA8 CACNA1C CACNA1D CACNA1F CACNA1G CACNA1H CACNA2D2 CACNA2D3 CACNA2D4 CACNB2 CACNG2 CADM1 CADPS2 CALCR CAMTA1 CAPN12 CASK CBL CC2D1A CCDC22 CCDC91 CCSER1 CD163L1 CD44 CDC42BPB CDH10 CDH13 CDH15 CDH22 CDH8 CDH9 CDKL5 CEP290 CEP41 CERS4 CHAMP1 CHD1L CHD2 CHD7 CHD8 CHRNA7 CHST5 CIC CIMAP1D CLASP1 CLIC2 CLTCL1 CNOT3 CNTN4 CNTN6 CNTNAP2 CNTNAP4 CNTNAP5 COBL COMT COP1 CRBN CREBBP CSDE1 CSMD1 CSNK1D CSTF2T CTCF CTNNA3 CTNNB1 CTTNBP2 CUL3 CUL4B CXCR3 CYFIP1 CYLC2 CYP11B1 CYP27A1 D2HGDH DAB1 DAPK1 DCTN5 DCUN1D1 DCX DDHD2 DDX11 DDX3X DDX53 DEAF1 DHCR7 DIAPH3 DIP2A DIP2C DIPK2A DISC1 DLG2 DLG3 DLGAP2 DLX1 DLX2 DLX6 DMD DMPK DNAH10 DNM3 DNMT3A DOCK4 DPP10 DPP3 DPP6 DPYD DRD3 DSCAM DST DYNC1H1 DYRK1A EDA2R EFTUD2 EGR2 EHMT1 EIF2S3 EIF4E ELAVL2 EML1 EN2 EP300 EP400 EPB41L1 EPC2 EPHA6 ERBB4 ERBIN ERCC6 ERCC8 ERLIN2 ESR1 ESR2 ESRRB ETFB EXT1 EYS EZH2 F13A1 F2RL2 FABP7 FAM47A FBXO33 FBXO40 FCRL6 FEZF2 FGD1 FGF8 FGFBP3 FGFR2 FHIT FLG FLNA FLT1 FMR1 FOLR1 FOXG1 FOXP1 FOXP2 FRK FRMPD4 FTSJ1 GABRA4 GABRB1 GABRB3 GABRG1 GALNT13 GALNT18 GAMT GATAD2B GATM GDI1 GGNBP2 GIGYF1 GJB6 GLI3 GLO1 GLRA2 GNA14 GNB1L GNS GOLM2 GPC3 GPC6 GPR139 GPX1 GRIA3 GRID2 GRIK2 GRIK5 GRIN1 GRIN2A GRIN2B GRIP1 GRM8 GRPR GSDMC GSTM1 GTF2I GUCY2D H1-4 HCFC1 HDAC4 HDAC8 HECTD4 HEPACAM HGSNAT HIVEP3 HLA-A HMGN1 HNRNPH2 HNRNPU HOXA1 HOXB1 HPRT1 HRAS HS3ST6 HSD11B1 HSD17B10 HTR1B HTR2A HTR2B HTR3A HTR3C HTR7 HUWE1 HYDIN ICA1 IDH2 IGBP1 IGF2 IL1R2 IL1RAPL1 IL1RAPL2 ILF2 IMMP2L INPP1 INTS6 IQGAP2 IQSEC2 IRF2BPL ITGA4 ITGB3 ITGB7 ITSN1 JADE2 JMJD1C JUP KANK1 KANSL1 KAT2B KATNAL2 KCNJ10 KCNJ11 KCNMA1 KCNQ2 KCTD13 KDM3A KDM5B KDM5C KDM6A KDM6B KHDRBS2 KIAA1586 KIF1A KIRREL3 KLF8 KLHL3 KMT2A KMT2C KMT2D KMT2E KMT5B KRAS KRT34 KYNU L1CAM L2HGDH LAMA2 LAMB1 LAMC3 LAMP2 LEO1 LINGO2 LMX1B LPP LRBA LRFN5 LRP2 LRRC1 LZTFL1 LZTS2 MACROD2 MAGEL2 MAN1B1 MAOA MAP2K1 MAP2K2 MAPK3 MAPT MARK1 MBD1 MBD3 MBD4 MBD5 MCC MCPH1 MDGA2 MECP2 MED12 MED13 MED13L MED23 MEF2C MET METAP2 MFRP MIB1 MID1 MKKS MKS1 MOV10 MRTFB MSR1 MSRA MTHFR MTMR12 MYH10 MYO16 MYO1A MYO5A MYO9B MYOC MYT1 MYT1L NAA10 NAA15 NAALADL2 NAGLU NAXD NBEA NCKAP1 NCKAP5 NCKAP5L NCOA2 NDP NDUFA5 NEDD9 NEGR1 NEXMIF NF1 NFIA NFIX NHS NINL NIPBL NLGN1 NLGN3 NLGN4X NLGN4Y NOS1AP NOS2 NPAS2 NPHP1 NR1I3 NR3C2 NRAS NRCAM NRG3 NRP2 NRXN1 NRXN2 NRXN3 NSD1 NSD2 NSDHL NSMCE3 NSUN2 NTNG1 NTNG2 NTRK1 NTRK3 NUDT17 NXPH1 OCRL OFD1 OPHN1 OPRM1 OR1C1 OR2T10 OR52M1 OTC OXTR P2RX5 PACS1 PAFAH1B1 PAH PAK3 PATJ PAX5 PCDH10 PCDH11X PCDH15 PCDH19 PCDH9 PCNT PCOLCE PDE10A PDE11A PDHA1 PDZD4 PECR PER2 PGAP3 PHF2 PHF21A PHF3 PHF6 PHF8 PIK3CG PINX1 PIP5K1B PITX1 PLA1A PLA2G4F PLCB1 PLCD1 PLN PLP1 PNKP POGZ POMGNT1 POMT1 PON1 PON3 PPM1D PPP1R1B PPP1R3F PQBP1 PRKCB PRKN PRPS1 PRSS12 PSD3 PSMD10 PTCH1 PTCHD1 PTEN PTGS2 PTK7 PTPN11 PTPRD PTPRM PURA QRICH1 RAB2A RAB39B RAD21 RAF1 RAI1 RALGAPB RANBP17 RAPGEF4 RB1CC1 RBFOX1 RBMS3 REEP3 RELN RGS7 RHOXF1 RIMS1 RIMS3 RNASET2 RNF135 ROBO1 RORA RPE65 RPGRIP1L RPL10 RPL15 RPS6KA2 RPS6KA3 SATB2 SCARA3 SCN1A SCN2A SCN8A SDC2 SDCCAG8 SDK1 SEMA5A SETBP1 SETD1A SETD2 SETD5 SEZ6L2 SGSH SGSM3 SH3KBP1 SHANK1 SHANK2 SHANK3 SHOC2 SHROOM4 SLC16A2 SLC16A3 SLC1A1 SLC25A1 SLC25A12 SLC2A1 SLC30A5 SLC35A2 SLC38A10 SLC4A10 SLC6A1 SLC6A3 SLC6A4 SLC6A8 SLC9A6 SLC9A9 SLCO1B1 SLCO1B3 SMAD4 SMARCA2 SMARCA4 SMARCB1 SMARCC2 SMARCE1 SMC1A SMC3 SMG6 SMS SND1 SNRPN SNTG2 SOBP SOS1 SOX5 SPARCL1 SPAST SPEN SPRED1 SRCAP SRPX2 SRSF11 ST3GAL3 ST7 STK3 STK39 STXBP1 STXBP5 SUCLG2 SYN1 SYNE1 SYNGAP1 SYP SYT17 TAF13 TAF1L TAF6 TBC1D5 TBL1X TBL1XR1 TBR1 TBX1 TCF4 TCF7L2 TDO2 TECR TERB2 TGM1 TGM3 THSD7A TLK2 TMEM231 TMLHE TNIP2 TNRC6B TPH2 TRAPPC9 TRIM32 TRIO TRIP12 TRPC6 TRPM1 TRPM3 TSC1 TSC2 TSN TSPAN17 TSPAN7 TSPOAP1 TTC8 TTLL3 TTN TUBA1A TUSC3 UBA2 UBE2A UBE2H UBE3A UBE3B UBE3C UBL7 UBN2 UBR7 UNC79 UPF3B USP45 UTP6 VASH1 VIL1 VLDLR VPS13B WAC WDFY3 WDPCP WDR45 WNK3 WNT2 WWOX XIRP1 YTHDC1 YWHAE ZBBX ZBTB20 ZC3H14 ZC3H4 ZDHHC15 ZDHHC9 ZEB2 ZMYND11 ZNF407 ZNF507 ZNF526 ZNF559 ZNF674 ZNF711 ZNF774 ZNF804A ZNF81 ZNHIT6 ZSWIM5 ZWILCH
Column: mmc4.xlsx-AFF2_neuron_DEGs_GenesOnly-Unnamed_10

Paper: PMC6235011 (part 2 of 2)
